Paper: PMC12231660
Gene lists read by software from the paper's tables and supplementary files (Rummagene). Names were converted to human gene symbols, whatever the organism studied; row order is not kept.

Column: 13046_2025_3285_MOESM4_ESM.docx-0-TNFα; 13046_2025_3285_MOESM4_ESM.docx-0-TNFα_1
Genes (7): CLEC10A, IL10, IL6, KYNU, MRC1, MSR1, SOD2

Column: 13046_2025_3285_MOESM4_ESM.docx-1-Unnamed_0
Genes (10): ATF4, CD44, EIF2AK3, KYNU, NANOG, POU5F1, PROM1, SALL4, SOD2, SOX2
